Paper: PMC6800758
Gene lists read by software from the paper's tables and supplementary files (Rummagene). Names were converted to human gene symbols, whatever the organism studied; row order is not kept.

Column: v1.xml-Table_1-Marker
Genes (9): CCR2, CD14, CD163, CD4, FCGR3B, GYPA, MRC1, NCAM1, PTPRC
